Paper: PMC6147446
Gene lists read by software from the paper's tables and supplementary files (Rummagene). Names were converted to human gene symbols, whatever the organism studied; row order is not kept.

Column: pone.0204028.s008.xlsx-S6_Table-S6_Table_PSGs_containing_non-synonymous_SNPs_in_YaD_TrD_AfD_and_shared_gene_sets
Caption: 47 and 40 PSGs in the shared, YaD-specific, TrD-specific and AfD-specific gene sets, respectively (**S6 Table**)  PSGs containing non-synonymous SNPs in YaD, TrD, AfD and shared gene sets.(XLSX)  Click here for additional data file
Genes (43): CENPF OTOA RAPGEF1 ICAM2 MYCBPAP KNDC1 FGD5 WDR33 ZBTB17 CLCN6 MMP7 CENPQ BARD1 WIZ NOL4 MTCH1 QPRT ALS2 TMPRSS5 ADAM17 FAM151A HEATR6 AP4S1 WDR59 TPO BRAT1 BAIAP2L1 SPAG16 MFSD6 USH2A E2F7 CHGB CCAR1 MRPS7 PPP1R14D ZNF3 TECPR1 SON RCC2 PSD4 MALL AGPAT2 MRPL55

Column: pone.0204028.s008.xlsx-S6_Table-Unnamed_1
Genes (47): NLE1 CCDC40 SPATA17 RICTOR CHGB TPO VEZF1 KNDC1 ASAH1 RTEL1 ADAM17 RILP ENPP6 E2F7 DRC2 ELL MALL F13B NCSTN ZNF451 EIF2AK4 ERCC6 RB1CC1 ARHGEF2 CLCN6 KLF6 SPPL3 HS6ST1 TECPR1 GRAMD1C TMEM201 TRIP10 PNN TMPRSS5 WIZ STYXL1 YWHAZ HSPG2 USH2A OTOA KATNIP PRDM10 PLEKHA5 PRDM15 CCDC142 OASL TNS4

Column: pone.0204028.s008.xlsx-S6_Table-Unnamed_2
Genes (40): SNED1 CDON AGPAT2 KNDC1 KLHL30 ARF5 HSPG2 NFATC2 TECPR1 ARHGEF2 HSD17B12 RNF32 SYT12 ADAM17 WDR59 MIER2 KATNIP HS6ST1 CENPQ FAM151A ICAM2 SEMA4A GRAMD1A EIF2AK1 PRDM15 TMPRSS5 ZNF451 KYNU USH2A SON RBBP8 SLC16A11 UBE2G1 SUSD4 RAD17 VEZF1 DDC PPP1R14D HACD3 DSG2

Column: pone.0204028.s008.xlsx-S6_Table-Unnamed_3
Genes (96): IRF8 SNF8 RNF32 RCC2 ARHGEF2 ASB2 CSDE1 TPO MS4A2 GOT2 MRPS7 HSPG2 QPRT ANPEP CLCN6 WDR59 RREB1 WDR33 MYL11 EMP2 GOLIM4 SDCBP CCAR1 NLE1 PRELP PCBP2 GPRC5C ZDHHC23 HSD17B12 HIVEP1 PLEKHA5 TMPRSS5 ARF5 VSTM2A ZSWIM3 USH2A WIZ PARN GAPT BRF1 COMT PGLYRP2 MMAB MTCH1 TMEM201 ICAM2 ACER2 HEATR6 CDON CX3CR1 OASL EIF2AK1 ERCC6 E2F7 PRDM15 RTEL1 CLDN1 EVL FOXP3 BARD1 ZNF451 SYT12 MALL CCDC142 CYSLTR2 RCC1 SUCLA2 AKAP9 TBL3 BAIAP2L1 UBA2 MRTO4 UBR5 GRAMD1C PRDM10 AGPAT2 EIF2AK4 GRAMD1A EYA3 C2CD3 CPSF3 RERE OTOA FAM120B AXIN2 SKI CALCR DSG2 PSD4 HUWE1 KATNIP RCOR3 TMPRSS13 PEX1 POLR2H GOLGA4
